Paper: PMC10174474
Source: Rummagene, which extracts columns of genes from supplementary tables. Genes are given as human symbols even where the study used another organism, and not in the table's order.

Column: mmc17.xlsx-Combined_Olink_data_184proteins-Ensembl
Caption: Supplementary Data 3Qatar cohort combined Olink data and clinical experimental design
Genes (182): ABHD14B, ACVRL1, ADAM15, ADAM22, ADAM23, ADGRB3, AKT1S1, ANXA10, AOC1, ASAH2, ASGR1, ATP6V1F, BCAN, BMP4, BST2, CADM3, CARHSP1, CCL27, CD200, CD200R1, CD300C, CD300LF, CD302, CD33, CD38, CD63, CDH15, CDH17, CDH3, CDH6, CEACAM3, CERT1, CETN2, CLEC10A, CLEC1B, CLSTN1, CNTN5, CPA2, CPM, CRADD, CRIP2, CRIPTO, CRTAM, CSF2RA, CSF3, CTF1, CTSC, CTSS, DEFB4A, DKK4, DPEP1, DPEP2, DRAXIN, DSG3, DUSP3, ECE1, EDA2R, EFNA4, EIF4B, EPHA10, EPHB6, EREG, EZR, FCAR, FCRL2, FGFR2, FHIT, FKBP5, FKBP7, FLRT2, FRZB, FUT8, GBP2, GDNF, GFRA1, GFRA3, GGT5, GPC5, GPNMB, GSTP1, GZMA, HAGH, HMOX2, HSP90B1, IFI30, IFNL1, IKZF2, IL12A, IL15, IL32, IL3RA, IL5RA, ILKAP, IMPA1, ING1, ISLR2, JAM2, KIFBP, KIR2DL3, KIRREL2, KLB, KYNU, LAIR2, LAT, LAYN, LEPR, LGALS8, LRPAP1, LTBP3, LXN, MAD1L1, MANF, MAPT, MATN3, MDGA1, MME, MSR1, MSTN, NAA10, NAAA, NCAN, NDRG1, NEFL, NGF, NMNAT1, NPM1, NRCAM, NRP2, NTRK2, NTRK3, NXPH1, PAEP, PDGFRA, PFDN2, PHOSPHO1, PLA2G10, PLXNB1, PLXNB3, PMVK, PPP3R1, PRTFDC1, PRTG, PSG1, PSME1, PTGES3L-AARSD1, PTPN1, PTS, PVR, RBKS, RGMA, RGMB, RNF31, ROBO2, RPS6KB1, RSPO1, SCARA5, SCARB2, SCARF2, SFRP1, SIGLEC1, SIGLEC9, SMOC1, SMOC2, SMPD1, SNCG, SPOCK1, SRP14, TBCB, THY1, TMPRSS5, TNFRSF12A, TNFRSF13C, TNFRSF21, TNR, TPPP3, UBE2F, ULBP2, UNC5C, VSTM1, VWC2, WFIKKN1, WWP2

Column: mmc22.xlsx-IPA_data-ID3
Caption: GDNF family ligand receptor interaction, neuroinflammation signaling and Ephrin A signaling (Sup Fig. 3, **Supplementary data 8**)  Supplementary Data 8IPA data analysis for DEPs in Severe vs. Controls
Genes (167): AARSD1, ABHD14B, ACVRL1, ADAM15, ADGRB3, AKT1S1, ANXA10, AOC1, ASAH2, ASGR1, ATP6V1F, BCAN, BST2, CADM3, CARHSP1, CCL27, CD200, CD200R1, CD300C, CD300LF, CD302, CD33, CD38, CD63, CDH15, CDH17, CDH3, CDH6, CEACAM3, CERT1, CETN2, CLEC10A, CLEC1B, CLSTN1, CNTN5, CPA2, CPM, CRADD, CRIP2, CRIPTO, CRTAM, CSF2RA, CTF1, CTSC, CTSS, DDR1, DEFB4A, DPEP1, DPEP2, DRAXIN, DSG3, DUSP3, ECE1, EDA2R, EFNA4, EIF4B, EPHA10, EPHB6, EREG, EZR, FCAR, FGFR2, FHIT, FKBP5, FKBP7, FLRT2, FRZB, FUT8, GBP2, GDNF, GFRA3, GGT5, GPNMB, GSTP1, GZMA, HAGH, HMOX2, HSP90B1, IFI30, IFNL1, IKZF2, IL15, IL32, IL3RA, ILKAP, IMPA1, ING1, ISLR2, JAM2, KIFBP, KIR2DL3, KIRREL2, KLB, KYNU, LAIR2, LAT, LAYN, LEPR, LTBP3, LXN, MAD1L1, MANF, MAPT, MATN3, MDGA1, MSR1, NAA10, NAAA, NBL1, NCAN, NDRG1, NEFL, NGF, NMNAT1, NPM1, NRP2, NTRK2, NTRK3, NXPH1, PAEP, PDGFRA, PFDN2, PHOSPHO1, PLA2G10, PLXNB1, PLXNB3, PMVK, PPP3R1, PRTFDC1, PRTG, PSG1, PSME1, PTPN1, PTS, PVR, RBKS, RGMA, RGMB, RNF31, ROBO2, RPS6KB1, RSPO1, SCARA5, SCARB2, SCARF2, SFRP1, SIGLEC1, SMOC1, SMOC2, SMPD1, SNCG, SPOCK1, SRP14, TBCB, TMPRSS5, TNFRSF12A, TNFRSF13C, TNFRSF21, TNR, TPPP3, TUBGCP5, UBE2F, UNC5C, VSTM1, VWC2, WFIKKN1, WWP2

Column: mmc22.xlsx-Proteinsaffected-_Neuropathways-Symbol
Genes (32): ADAM15, ADAM22, ADAM23, BCAN, BMP4, CD200, CD200R1, CDH15, CDH17, CDH3, CDH6, ECE1, EFNA4, EPHA10, EPHB6, GDNF, GFRA1, GFRA3, GZMA, MAPT, MME, NCAN, NRP2, NTRK2, NTRK3, PLA2G10, PLXNB1, PLXNB3, PPP3R1, ROBO2, SNCG, UNC5C

Column: mmc25.xlsx-Extracted_MGH_Olink_data-Ensembl
Caption: Supplementary Data 11Extracted data from the MGH cohort for validation of the severe COVID-19 neurological protein signature
Genes (32): ACVRL1, ADAM22, ADAM23, ASGR1, CCL27, CD300C, CD300LF, CD302, CD38, CLEC10A, CRIPTO, DKK4, DRAXIN, DSG3, EDA2R, EFNA4, FCRL2, GFRA3, GGT5, LAYN, MSR1, NEFL, NGF, PHOSPHO1, RGMA, RGMB, SCARB2, SIGLEC1, SNCG, TMPRSS5, TNFRSF12A, ULBP2

Column: mmc18.xlsx-DEPs_Severe_vs_Control-Ensembl_ID
Caption: 1A. The number of differentially expressed proteins (DEPs) is summarized in Fig. 1B and **Supplementary data 4**  Supplementary Data 4Qatar cohort Differentially Expressed Proteins (DEPs) between severe, mild and control cases
Genes (100): ACVRL1, ADAM22, ADAM23, AKT1S1, ANXA10, AOC1, ASGR1, BCAN, BMP4, BST2, CCL27, CD300C, CD300LF, CD302, CD38, CD63, CDH17, CDH6, CETN2, CLEC10A, CLEC1B, CNTN5, CRADD, CRIPTO, CSF3, CTSC, DKK4, DRAXIN, DSG3, EDA2R, EFNA4, EIF4B, EZR, FCAR, FCRL2, FKBP5, FRZB, GFRA1, GFRA3, GGT5, GPNMB, GZMA, IFI30, IFNL1, IKZF2, IL12A, IL15, IL5RA, KIFBP, KLB, KYNU, LAIR2, LAYN, LEPR, LGALS8, LRPAP1, LTBP3, MAD1L1, MATN3, MDGA1, MME, MSR1, MSTN, NEFL, NGF, NRP2, NTRK2, NTRK3, PDGFRA, PFDN2, PHOSPHO1, PLXNB1, PLXNB3, PMVK, PPP3R1, PRTFDC1, PTGES3L-AARSD1, PTS, PVR, RGMA, RGMB, ROBO2, RPS6KB1, RSPO1, SCARB2, SFRP1, SIGLEC1, SIGLEC9, SMOC1, SMPD1, SNCG, SPOCK1, SRP14, TBCB, TMPRSS5, TNFRSF12A, ULBP2, UNC5C, VSTM1, WWP2

Column: mmc18.xlsx-DEPs_Severe_vs_Control-Symbol
Genes (100): AARSD1, ACVRL1, ADAM22, ADAM23, AKT1S1, ANXA10, AOC1, ASGR1, BCAN, BMP4, BST2, CCL27, CD300C, CD300LF, CD302, CD38, CD63, CDH17, CDH6, CETN2, CLEC10A, CLEC1B, CNTN5, CRADD, CRIPTO, CSF3, CTSC, DKK4, DRAXIN, DSG3, EDA2R, EFNA4, EIF4B, EZR, FCAR, FCRL2, FKBP5, FRZB, GFRA1, GFRA3, GGT5, GPNMB, GZMA, IFI30, IFNL1, IKZF2, IL12A, IL15, IL5RA, KIFBP, KLB, KYNU, LAIR2, LAYN, LEPR, LGALS8, LRPAP1, LTBP3, MAD1L1, MATN3, MDGA1, MME, MSR1, MSTN, NEFL, NGF, NRP2, NTRK2, NTRK3, PDGFRA, PFDN2, PHOSPHO1, PLXNB1, PLXNB3, PMVK, PPP3R1, PRTFDC1, PTS, PVR, RGMA, RGMB, ROBO2, RPS6KB1, RSPO1, SCARB2, SFRP1, SIGLEC1, SIGLEC9, SMOC1, SMPD1, SNCG, SPOCK1, SRP14, TBCB, TMPRSS5, TNFRSF12A, ULBP2, UNC5C, VSTM1, WWP2

Column: mmc18.xlsx-DEPs_Severe_vs_Mild-Ensembl_ID; mmc18.xlsx-DEPs_Severe_vs_Mild-Symbol
Genes (81): ACVRL1, ADAM22, ANXA10, AOC1, ASGR1, BMP4, BST2, CD300C, CD300LF, CD302, CD38, CD63, CDH3, CLEC10A, CLEC1B, CNTN5, CPM, CRIPTO, CSF3, CTSC, DKK4, DRAXIN, DSG3, EDA2R, EFNA4, EZR, FCAR, FKBP5, FRZB, GFRA1, GFRA3, GPC5, GZMA, HMOX2, IFI30, IFNL1, IL12A, IL15, IL5RA, ILKAP, KLB, KYNU, LAYN, LEPR, LGALS8, LRPAP1, MAD1L1, MATN3, MME, MSR1, MSTN, NEFL, NGF, NMNAT1, NPM1, NRP2, NTRK2, PDGFRA, PFDN2, PHOSPHO1, PLXNB1, PLXNB3, PPP3R1, PSME1, PTS, PVR, ROBO2, RSPO1, SCARB2, SFRP1, SIGLEC1, SMOC1, SMOC2, SMPD1, SNCG, SPOCK1, TNFRSF12A, ULBP2, UNC5C, VSTM1, VWC2

Column: mmc18.xlsx-DEPs_Mild_vs_Control-Ensembl_ID
Genes (38): ADAM23, AKT1S1, ASGR1, BMP4, BST2, CD38, CDH6, CETN2, CNTN5, CRADD, DSG3, EREG, HMOX2, IFNL1, IKZF2, IL5RA, ING1, KIFBP, MATN3, MSR1, MSTN, NMNAT1, NPM1, NTRK2, PMVK, PRTFDC1, PTGES3L-AARSD1, PTPN1, PTS, PVR, RGMA, SIGLEC1, SMOC1, SMOC2, SMPD1, SRP14, TBCB, WWP2

Column: mmc18.xlsx-DEPs_Mild_vs_Control-Symbol
Genes (38): AARSD1, ADAM23, AKT1S1, ASGR1, BMP4, BST2, CD38, CDH6, CETN2, CNTN5, CRADD, DSG3, EREG, HMOX2, IFNL1, IKZF2, IL5RA, ING1, KIFBP, MATN3, MSR1, MSTN, NMNAT1, NPM1, NTRK2, PMVK, PRTFDC1, PTPN1, PTS, PVR, RGMA, SIGLEC1, SMOC1, SMOC2, SMPD1, SRP14, TBCB, WWP2

Column: mmc29.xlsx-Sheet1-Severe_COVID-19_Protein_signature_correlated_to_severe_COVID-19_brain_prefrontal_cortex_RNA; mmc29.xlsx-Sheet1-Unnamed_3
Caption: Supplementary Data 15Correlation of neurological protein signature of severe COVID-19 patients with transcriptomics data of COVID-19 independent cohorts
Genes (14): ACVRL1, ADAM22, ADAM23, CD38, CRIPTO, DKK4, NEFL, PHOSPHO1, PLXNB1, RGMA, RGMB, SCARB2, SIGLEC1, TMPRSS5

Column: mmc29.xlsx-Sheet2-Severe_COVID-19_Protein_signature_correlated_to_Critical_ICU_COVID-19_Whole_Blood_RNA; mmc29.xlsx-Sheet2-Unnamed_3
Caption: Supplementary Data 15Correlation of neurological protein signature of severe COVID-19 patients with transcriptomics data of COVID-19 independent cohorts
Genes (10): ACVRL1, CD300LF, CD38, CLEC10A, DRAXIN, GGT5, PLXNB1, RGMA, SCARB2, SIGLEC1

Column: mmc29.xlsx-Sheet3-Severe_COVID-19_Protein_signature_correlated_to_ICU_COVID_PBMC_RNA; mmc29.xlsx-Sheet3-Unnamed_3
Caption: Supplementary Data 15Correlation of neurological protein signature of severe COVID-19 patients with transcriptomics data of COVID-19 independent cohorts
Genes (7): ACVRL1, ASGR1, CD38, PLXNB1, RGMB, SCARB2, TNFRSF12A

Column: mmc29.xlsx-Sheet4-Severe_COVID-19_Protein_signature_correlated_to_Severe_COVID_PBMC_RNA; mmc29.xlsx-Sheet4-Unnamed_3
Caption: Supplementary Data 15Correlation of neurological protein signature of severe COVID-19 patients with transcriptomics data of COVID-19 independent cohorts
Genes (6): ACVRL1, ADAM23, CD300LF, CD38, RGMB, SCARB2

Column: mmc26.xlsx-Sheet1-Ensembl_ID
Caption: in MGH severe COVID-19 patients compared to the mild cases (Fig. 4B and C, **Supplementary data 12**)  Supplementary Data 12Severe and mild COVID-19 MGH cases with DEPs of the neurological protein signature
Genes (22): ACVRL1, ASGR1, CD300C, CD300LF, CD302, CD38, CRIPTO, DKK4, DRAXIN, EDA2R, EFNA4, FCRL2, LAYN, MSR1, NEFL, PHOSPHO1, RGMA, SCARB2, SIGLEC1, SNCG, TNFRSF12A, ULBP2

Column: mmc26.xlsx-Sheet1-Symbol; mmc27.xlsx-Sheet1-Protein_1
Genes (21): ACVRL1, ASGR1, CD300C, CD300LF, CD302, CD38, CRIPTO, DKK4, DRAXIN, EDA2R, EFNA4, FCRL2, MSR1, NEFL, PHOSPHO1, RGMA, SCARB2, SIGLEC1, SNCG, TNFRSF12A, ULBP2

Column: mmc23.xlsx-WGCNA_data_analysis-gene_id
Caption: Supplementary Data 9WGCNA data analysis
Genes (153): ABHD14B, ACVRL1, ADAM15, ADAM22, ADAM23, ADGRB3, AKT1S1, ANXA10, ASGR1, ATP6V1F, BCAN, BMP4, BST2, CADM3, CARHSP1, CCL27, CD200, CD300C, CD300LF, CD302, CD38, CD63, CDH15, CDH3, CDH6, CEACAM3, CERT1, CETN2, CLEC10A, CLEC1B, CNTN5, CPM, CRADD, CRIP2, CRIPTO, CRTAM, CSF3, CTF1, CTSC, CTSS, DKK4, DPEP2, DRAXIN, DSG3, ECE1, EDA2R, EFNA4, EIF4B, EPHB6, EREG, EZR, FCAR, FCRL2, FGFR2, FHIT, FKBP5, FLRT2, FRZB, FUT8, GDNF, GFRA1, GFRA3, GGT5, GPNMB, GSTP1, GZMA, HAGH, HMOX2, IFI30, IFNL1, IKZF2, IL12A, IL15, IL32, IL5RA, ILKAP, IMPA1, ING1, JAM2, KIFBP, KIRREL2, KLB, KYNU, LAT, LAYN, LEPR, LGALS8, LRPAP1, LTBP3, LXN, MAD1L1, MANF, MAPT, MATN3, MME, MSR1, MSTN, NAA10, NDRG1, NEFL, NGF, NMNAT1, NPM1, NRCAM, NRP2, NTRK2, NTRK3, NXPH1, PDGFRA, PFDN2, PHOSPHO1, PLA2G10, PLXNB1, PLXNB3, PMVK, PPP3R1, PRTFDC1, PRTG, PSG1, PSME1, PTGES3L-AARSD1, PTPN1, PTS, PVR, RBKS, RGMA, RGMB, ROBO2, RPS6KB1, RSPO1, SCARA5, SCARB2, SCARF2, SFRP1, SIGLEC1, SIGLEC9, SMOC1, SMOC2, SMPD1, SNCG, SPOCK1, SRP14, TBCB, THY1, TMPRSS5, TNFRSF12A, TNFRSF13C, TNFRSF21, ULBP2, UNC5C, VSTM1, VWC2, WWP2

Column: mmc23.xlsx-WGCNA_data_analysis-symbol
Caption: Supplementary Data 9WGCNA data analysis
Genes (155): AARSD1, ABHD14B, ACVRL1, ADAM15, ADAM22, ADAM23, ADGRB3, AKT1S1, ANXA10, ASGR1, ATP6V1F, BCAN, BMP4, BST2, CADM3, CARHSP1, CCL27, CD200, CD300C, CD300LF, CD302, CD38, CD63, CDH15, CDH3, CDH6, CEACAM3, CERT1, CETN2, CLEC10A, CLEC1B, CNTN5, CPM, CRADD, CRIP2, CRIPTO, CRTAM, CSF3, CTF1, CTSC, CTSS, DDR1, DKK4, DPEP2, DRAXIN, DSG3, ECE1, EDA2R, EFNA4, EIF4B, EPHB6, EREG, EZR, FCAR, FCRL2, FGFR2, FHIT, FKBP5, FLRT2, FRZB, FUT8, GDNF, GFRA1, GFRA3, GGT5, GPNMB, GSTP1, GZMA, HAGH, HMOX2, IFI30, IFNL1, IKZF2, IL12A, IL15, IL32, IL5RA, ILKAP, IMPA1, ING1, JAM2, KIFBP, KIRREL2, KLB, KYNU, LAT, LAYN, LEPR, LGALS8, LRPAP1, LTBP3, LXN, MAD1L1, MANF, MAPT, MATN3, MME, MSR1, MSTN, NAA10, NBL1, NDRG1, NEFL, NGF, NMNAT1, NPM1, NRCAM, NRP2, NTRK2, NTRK3, NXPH1, PDGFRA, PFDN2, PHOSPHO1, PLA2G10, PLXNB1, PLXNB3, PMVK, PPP3R1, PRTFDC1, PRTG, PSG1, PSME1, PTPN1, PTS, PVR, RBKS, RGMA, RGMB, ROBO2, RPS6KB1, RSPO1, SCARA5, SCARB2, SCARF2, SFRP1, SIGLEC1, SIGLEC9, SMOC1, SMOC2, SMPD1, SNCG, SPOCK1, SRP14, TBCB, THY1, TMPRSS5, TNFRSF12A, TNFRSF13C, TNFRSF21, ULBP2, UNC5C, VSTM1, VWC2, WWP2

Column: mmc30.xlsx-Alzheimer_Disease_-continued-Biosets_vs_Genes_record_downloaded_from_Correlation_Engine_Apr_7_2023_13_22_31_UTC; mmc30.xlsx-ALS_-continued-Biosets_vs_Genes_record_downloaded_from_Correlation_Engine_Mar_8_2023_21_07_36_UTC; mmc30.xlsx-Schizophrenia_continued-Biosets_vs_Genes_record_downloaded_from_Correlation_Engine_Apr_6_2023_19_33_34_UTC; mmc27.xlsx-Sheet1-Protein
Caption: diseases negatively correlated with the proteins signature, such as Meningitis and Epilepsy (Table 2, **Supplementary data 16**)  Supplementary Data 16Correlation of neurological protein signature of severe COVID-19 patients with neurological disorders from curated studies
Genes (34): ACVRL1, ADAM22, ADAM23, ASGR1, CCL27, CD300C, CD300LF, CD302, CD38, CLEC10A, CRIPTO, DKK4, DRAXIN, DSG3, EDA2R, EFNA4, FCRL2, GFRA3, GGT5, LAYN, MSR1, NEFL, NGF, PHOSPHO1, PLXNB1, RGMA, RGMB, SCARB2, SIGLEC1, SNCG, TMPRSS5, TNFRSF12A, ULBP2, UNC5C
